Gene lists read by software from the paper's tables and supplementary files (Rummagene). Names were converted to human gene symbols, whatever the organism studied; row order is not kept.

Genes (15): ACTC1, RYR1, BAG3, MYO6, LMNA, RBM20, DSP, MYBPC3, TTN, TNNT2, MYH7, DMD, TMEM43, PLN, CRYAB
Column: ijms-25-02562.nxml-Table_2-Gene

Paper: PMC10932273
